Paper: PMC12469978
Source: Rummagene, which extracts columns of genes from supplementary tables. Genes are given as human symbols even where the study used another organism, and not in the table's order.

Column: ijms-26-09068.nxml-Table_1-Protein_Name
Genes (11): CAPRIN1 DDX3X EWSR1 FMR1 G3BP1 NONO RBM14 SFPQ TIA1 TNRC6B UBAP2L
